Paper: PMC11843471
Source: Rummagene, which extracts columns of genes from supplementary tables. Genes are given as human symbols even where the study used another organism, and not in the table's order.

Column: DEO2-5-e70077-s001.docx-0-SYMBOL
Genes (15): NKX6-3, NOTUM, PAX6, GATA4, ABCC2, HLA-DQB1, GNG4, CPS1, KDM5D, WDR72, QPRT, AZGP1, ANO1, MELTF, CX3CL1
